Source: Rummagene, which extracts columns of genes from supplementary tables. Genes are given as human symbols even where the study used another organism, and not in the table's order.

Genes (7): IL5, IL4, IL2, CALCA, IL6, IL17A, IL10
Column: Data_Sheet_1.docx-2-Cytokine
Caption: and a HindIII restriction site on the reverse primer to facilitate cloning and purification (**Table S1**)  Click here for additional data file

Paper: PMC6819369
